Paper: PMC8790577
Source: Rummagene, which extracts columns of genes from supplementary tables. Genes are given as human symbols even where the study used another organism, and not in the table's order.

Column: DataSheet_1.docx-1-Gene_Symbol_in_TCGA
Caption: a total of 22 solid tumor types from TCGA data ( Figure 1 and **Supplementary Table S1**)  Click here for additional data file
Genes (15): CD274, CTLA4, CYBB, FASLG, HAVCR2, ICOS, LAG3, PDCD1, PDCD1LG2, SIGLEC15, SIGLEC5, TNFRSF18, TNFRSF4, TNFRSF9, VSIR

Column: DataSheet_1.docx-1-HGNC_approved_Gene_Symbol
Caption: a total of 22 solid tumor types from TCGA data ( Figure 1 and **Supplementary Table S1**)  Click here for additional data file
Genes (16): CD274, CTLA4, CYBB, FASLG, HAVCR2, ICOS, KIR3DL1, LAG3, PDCD1LG2, SIGLEC15, SIGLEC5, SIGLEC7, TNFRSF18, TNFRSF4, TNFRSF9, VSIR

Column: DataSheet_1.docx-2-Gene_Symbol_in_TCGA
Caption: a total of 22 solid tumor types from TCGA data ( Figure 1 and **Supplementary Table S1**)  Click here for additional data file
Genes (14): CXCL8, IFNB1, IL10, IL12A, IL1A, IL1B, IL2, IL3, IL4, IL5, IL6, STAT6, TGFB1, TNF

Column: DataSheet_1.docx-2-HGNC_approved_Gene_Symbol
Caption: a total of 22 solid tumor types from TCGA data ( Figure 1 and **Supplementary Table S1**)  Click here for additional data file
Genes (17): CXCL8, IFNA1, IFNB1, IFNG, IL10, IL12A, IL12B, IL1A, IL1B, IL2, IL3, IL4, IL5, IL6, STAT6, TGFB1, TNF

Column: DataSheet_1.docx-4-Factor
Caption: a total of 22 solid tumor types from TCGA data ( Figure 1 and **Supplementary Table S1**)  Click here for additional data file
Genes (33): CD274, CTLA4, CXCL8, CYBB, FASLG, HAVCR2, ICOS, IFNA1, IFNB1, IFNG, IL10, IL12A, IL12B, IL1A, IL1B, IL2, IL3, IL4, IL5, IL6, KIR3DL1, LAG3, PDCD1LG2, SIGLEC15, SIGLEC5, SIGLEC7, STAT6, TGFB1, TNF, TNFRSF18, TNFRSF4, TNFRSF9, VSIR
